Paper: PMC13528556
Gene lists read by software from the paper's tables and supplementary files (Rummagene). Names were converted to human gene symbols, whatever the organism studied; row order is not kept.

Column: v1.xml-TABLE_2-Gene_name
Genes (11): SLC29A1, ACSL1, ATP5F1B, PDHA1, RRM1, PGK1, FASN, UCK1, TK1, PLA2G4A, HK1

Column: v1.xml-TABLE_3-Abbreviation
Genes (5): PCSK7, ATP8A2, SLC25A1, PC, NT5C2
